Paper: PMC4919163
Source: Rummagene, which extracts columns of genes from supplementary tables. Genes are given as human symbols even where the study used another organism, and not in the table's order.

Column: v1.xml-Table_1-ANTIBODY_TARGET
Genes (10): CCR3, CD14, CD19, CD22, CD4, CD8A, FCGR3B, IL3RA, NCAM1, PTPRC
